Gene lists read by software from the paper's tables and supplementary files (Rummagene). Names were converted to human gene symbols, whatever the organism studied; row order is not kept.

Genes (6): KRAS, SUZ12, CHEK2, PHF6, SF3B1, FLT3
Column: bcd-23-0110_supplementary_table_1_suppst1.pdf-0-ASXL1

Genes (6): MPL, TET2, PIGA, SMC1A, GATA1, CSF3R
Column: bcd-23-0110_supplementary_table_1_suppst1.pdf-0-BCOR

Genes (6): SMC3, PPM1D, MYC, TP53, GATA2, CUX1
Column: bcd-23-0110_supplementary_table_1_suppst1.pdf-0-BCORL1

Genes (6): UBA1, DNMT3A, RAD21, IDH2, NOTCH1, STAG2
Column: bcd-23-0110_supplementary_table_1_suppst1.pdf-0-CALR

Genes (6): JAK2, STAT3, RUNX1, WT1, ETV6, NPM1
Column: bcd-23-0110_supplementary_table_1_suppst1.pdf-0-CBL

Genes (6): EZH2, SETBP1, ZRSR2, NRAS, STAT5B, KIT
Column: bcd-23-0110_supplementary_table_1_suppst1.pdf-0-CEBPA

Genes (8): DNMT3A, ATM, BCOR, CSF3R, BRAF, CALR, CHEK2, CBL
Column: bcd-23-0110_supplementary_table_3_suppst3.pdf-0-ASXL1

Genes (8): IDH2, EZH2, JAK2, FLT3, GNAS, GATA2, ETV6, IDH1
Column: bcd-23-0110_supplementary_table_3_suppst3.pdf-0-ERG

Genes (8): MYD88, KMT2A, NPM1, NF1, MYC, KIT, KRAS, MPL
Column: bcd-23-0110_supplementary_table_3_suppst3.pdf-0-KDM6A

Genes (8): RAD21, SF3B1, PTEN, PPM1D, SETBP1, PHF6, PTPN11, RUNX1
Column: bcd-23-0110_supplementary_table_3_suppst3.pdf-0-NRAS

Genes (8): WT1, STAG2, STAT3, ZRSR2, SMC3, U2AF1, TET2, TP53
Column: bcd-23-0110_supplementary_table_3_suppst3.pdf-0-SMC1A

Genes (5): CD4, CD7, CD8A, CD2, CD5
Column: bcd-23-0110_supplementary_table_3_suppst3.pdf-1-CD1c

Genes (5): TNFRSF8, CD33, CD34, CD38, CD44
Column: bcd-23-0110_supplementary_table_3_suppst3.pdf-1-CD22

Genes (6): CD69, KIT, CD83, TFRC, IL3RA, THY1
Column: bcd-23-0110_supplementary_table_3_suppst3.pdf-1-CD64

Paper: PMC11062237
